Gene lists read by software from the paper's tables and supplementary files (Rummagene). Names were converted to human gene symbols, whatever the organism studied; row order is not kept.

Genes (15): RPLP1 TAS2R1 TAS2R10 TAS2R16 TAS2R3 TAS2R38 TAS2R39 TAS2R4 TAS2R40 TAS2R41 TAS2R42 TAS2R60 TAS2R7 TAS2R8 TAS2R9
Column: 441_2025_Article_4021.nxml-Table_2-Gene

Paper: PMC12727863
